Paper: PMC11953446
Source: Rummagene, which extracts columns of genes from supplementary tables. Genes are given as human symbols even where the study used another organism, and not in the table's order.

Column: 41598_2025_95432_MOESM7_ESM.pdf-1-Gene
Genes (9): RBMS1, RBMS2, RBMS3, RBMX, RBMXL1, RBMXL2, RBMXL3, RBMY1A1, RBMY1J
